Paper: PMC10957872
Gene lists read by software from the paper's tables and supplementary files (Rummagene). Names were converted to human gene symbols, whatever the organism studied; row order is not kept.

Column: 41467_2024_46873_MOESM1_ESM.pdf-8-Parameter
Genes (9): CD19, CD8A, CD14, NCAM1, PTPRC, HAVCR2, CCR7, CD4, EPCAM

Column: 41467_2024_46873_MOESM4_ESM.xlsx-cat3_vs_cat1-A
Genes (195): PTPRC, SAA1, ARHGAP15, GZMK, CD2, SECTM1, COXFA4L2, PASD1, C3orf22, CDH16, LAX1, AMY1A, HLA-DRB3, NCCRP1, STAT4, MED15, IGLL5, GRK3, SPIB, FCRL1, FOXB1, NPHS1, DOCK2, MS4A2, CD52, GLT1D1, DPYSL5, COL9A3, MAPK1, CXCL6, IL18, FCRL3, NLRC3, PAX5, THEMIS, SHISA2, TRIM49D1, CITED1, MCTP1, PI4KA, CD3D, CD48, CXCL13, LRP4, CD6, TBX21, IL7R, CDR2L, CTLA4, SH2D1A, HID1, IGL, PLEK, POTEI, HYAL1, TTN, CCR2, GPAT2, POTEJ, CPA3, POTEF, FOXP3, CA4, LZTR1, IRAG2, ATP5PD, FOXD3, COL11A2, MS4A1, GPR174, DSC3, ZNF219, CA14, ITGAL, PI3, ACTRT3, APOC2, ZNF99, PSMC5, TRIM49D2, PRSS12, ZNF423, LOC102724971, TMEM156, CD27, STAP1, TNFRSF17, KLRB1, NCOR2, VWA5B2, CELF3, CD84, CD3G, CA9, FGF17, SIX2, CXCL9, CPA4, IRAK2, MUC5AC, ITGA4, LUC7L3, TPSB2, GNLY, H1-1, SPSB1, LY9, SLAMF6, ELAPOR1, JPH4, DDT, CYTIP, HOXB13, SP140, PTCH1, GZMA, NANOS3, ZNF831, MMP13, PRAMEF20, PPM1E, LRP2, NCR3, CD226, UTS2R, AMY1B, DDTL, PTPN22, ABCD2, TPSAB1, RTL9, IL2RB, APOL2, ZNF683, LOC102723407, FCRLA, POTEE, ENPP3, KYNU, CRLF3, SLC13A3, GPR161, CXCR6, TDO2, TRAF3IP3, CD3E, THBS4, ITK, S100A9, IDO1, IRF4, KCNMB2, SYT8, RALYL, BIRC3, AMY1C, ST8SIA4, SPATA31C1, CLEC18B, CD79A, FASLG, RRAD, CD96, AQP6, RAB39A, PRKCB, NPEPPS, SLC6A4, KIF19, FYB1, EOMES, SLAMF7, UGT2B11, TFEC, FCRL5, SIX1, HLA-DQA2, SLAMF1, GAL, AGAP2, MZB1, CD38, THAP7, TUBB2B, SLC12A3, ZNF729, COLGALT2, TG, CENPW, KLRK1, GRAP2, LRRC52, ICOS, APOL3, P2RY10

Column: 41467_2024_46873_MOESM4_ESM.xlsx-cat3_vs_cat1-B
Genes (1044): ADAM19, SIX1, NAXD, CES4A, ASB2, CADM4, SLFN12L, CAVIN4, SLAMF8, POU3F3, GZMH, ATP6V0D2, CD226, MRPS15, BTN3A2, GAGE12F, SPATA22, PRKCH, MATCAP2, SLC39A2, HCLS1, CD38, SPI1, PDCD1, FRMPD2, SIGLEC1, TAF1B, MACROH2A2, MYO7A, MSI1, C2, LSP1, GIMAP5, PPP1R9A, BOD1, HLA-F, ZBTB32, DOCK2, FGFR3, CRLF1, BCL2A1, EFNA4, CLEC4E, CD8A, SPZ1, POGLUT2, ZNF735, EVI2A, NELL1, JSRP1, DUSP12, FNBP1L, TLR2, CPB2, CBFA2T2, SNX24, TUBB2A, FLI1, TRAT1, PIP4K2A, GPR82, MMP9, LILRB4, PRKCB, IL7R, EDEM1, SIX2, FMNL1, CD200R1, CD300C, BTN2A2, PSMB8, GMFG, MYO1F, CRTAM, GGT5, CPA3, KLRD1, IKZF3, IGFLR1, PTPN22, CD96, ATP2A3, SYNGR2, NXPE4, FAM135B, FERMT3, KIAA1549, S1PR4, MSH6, ORC2, STARD5, EMX2, ADGRV1, WIPF1, GPD1, PSTPIP1, FCRL3, SP100, TMPRSS6, ATRN, TNFRSF8, MICAL1, IL23R, STX10, FCGR2C, EMB, CLEC10A, UBL5, LRRC52, CARD16, SEPTIN4, CRYBG3, GIMAP6, LAPTM5, TTC39B, TNFRSF17, GAB3, CD27, XBP1, GREP1, HNF1B, CCL4, MAGI1, CD3D, CD1E, OR52E6, SCIMP, COL9A3, IL9R, DACH1, PSMB9, SOX9, WDR54, SLC23A1, CCDC74A, ZC3H12D, RHOH, GZMK, HRH4, TNFRSF1B, SIGLEC10, ABLIM2, FGF18, CLEC14A, IL16, CYP21A2, KRT5, ADH1A, PLK5, HLA-DQA2, CR1L, THAP7, LAMA1, XRCC5, ZNF133, KMO, CBX2, HLA-C, DMRTB1, CD34, TM6SF1, DDX25, MAN2A1, VNN2, CAMKV, KLRC4-KLRK1, LY9, ZNF831, DNAI2, SNX31, CLUL1, SAXO5, OLFM2, ARMCX3, CSF2RA, TUBB2B, EAF2, LTF, FASLG, FNIP1, MS4A6A, APOBEC3F, LPXN, FCGR1A, TXNDC11, RAC2, HGF, ZNF35, IRAG2, MAP2K7, XCL2, TBX21, CCNB3, MYH7, KLF2, CD33, STX11, AJUBA, SNX20, COL2A1, DOCK8, ZBP1, STOML3, FCRL1, CRLF2, GRAP2, CCDC74B, RCOR2, TNS4, CD52, GBP5, RASGRP3, STRIP1, CCR4, FOXI3, CHIT1, NKG7, SV2C, ING4, TESPA1, WDR6, PTPRC, C14orf39, CCL21, TRAF3IP3, ATP10A, ESYT3, FAM78A, SASH3, GRIN2C, PPM1E, FAM111A, COL6A5, CD207, NPFFR2, LST1, CCDC181, IGLL5, TLR8, PRF1, PLEK, DNASE1L3, PIM2, CYTL1, ZFP62, PTGER4, NPM2, GPR68, MYO15A, SPIB, ADGRL4, IGF1R, PNMA2, KDM3A, NOD2, LRRC69, PAPPA2, NDUFAF5, INPP5B, CD8B, PLA2G4F, STAP1, CORO1A, RAB37, ACAP1, SH2B3, TAOK3, GIMAP8, GIMAP7, GBP2, MPP1, GBP3, SAMD3, ICOS, TNFSF13B, DPEP2, ANPEP, PET117, DLL3, GPR174, CD274, JAML, HLA-DMB, GAGE1, NEDD4L, LOC102724971, TMC8, NIBAN1, RNF213, AP3B2, ASAH2B, TRIM43B, NFAM1, ZNF267, GALNT4, GPR183, ADA2, GIMAP1, PXDN, IGSF6, GATAD2A, TAP2, NEBL, SCML4, ZNF492, SQOR, TMEM59L, IL15, MYO1G, GPR18, RABGGTB, GAL, HAVCR2, PODXL, GFI1, TMEM106A, TPSB2, KBTBD7, RCSD1, PRKCSH, SIRPB2, INPP4B, UFC1, SGCA, GBP4, IRF2BP2, AMBRA1, GIMAP4, CD68, CCNB1IP1, FCRL2, PYHIN1, NCOR2, MPEG1, NCR3, FBN3, KIR2DL4, CD180, LY86, DPYSL5, MAGED2, SYT17, CCR2, UBE2L3, BTN3A1, MKKS, P2RX1, SIT1, PDCD1LG2, KLRK1, CD300LF, C1R, CIITA, CTLA4, GRK3, COL18A1, HCN3, C1QTNF2, APOL2, LRRC8E, CD2, ARHGDIB, MST1, IL7, TAPBP, PAGE2, P2RY13, IL10RA, NOPCHAP1, PIK3R5, SMAP2, FCRL5, MAPK1, SELPLG, C16orf46, CD5, ZNF239, PLA2G2D, CSNK2A3, CXCL9, APOBEC3H, SSH2, RPSA2, ZNF562, KRT39, SRGN, CFB, CDK7, STAT4, SLA, MS4A7, TAGAP, TRIM21, TRIM46, SOX11, CCL13, CCR8, DENND4C, MCTP1, NALF2, JADE3, APOBEC3D, HLA-DOA, ARHGAP45, MTMR7, PLA1A, HLA-DQB1, HNRNPA1L2, DUSP10, DACT2, ID1, FCER1G, ENC1, FSCB, SIDT1, LAIR1, EXTL2, NCR1, DDX60, TMEM154, ZKSCAN1, ANKRD45, NLRP1, SMIM26, SAA2, KLRC2, CD3G, ZNF3, GPC2, CST1, OR13C5, RAB39A, GAGE12J, NXF3, SCN11A, CLEC1A, LILRA6, FCRLA, FA2H, KLHL6, CYBB, LAP3, ANO8, ARRDC5, C1RL, CEP250, HEATR9, TNFRSF9, APLN, RGS13, PCSK1N, MS4A4A, TMEM17, NFASC, SERPINA6, CLNS1A, ERG28, CD6, UROC1, THRSP, SELE, C16orf54, CASP1, IL4R, CCR7, ODC1, LYZ, TMEFF1, ARHGAP1, MB, TPSD1, CD48, APOBEC3G, BIRC3, OR11H12, PIK3CG, RIPOR2, CNOT11, CARMIL3, PPOX, GNL3, ASTN1, ZNF561, DTHD1, SP140, RPS21, ADAP2, SNTN, CLEC4C, SPTB, MUC19, CSF2, DPH2, NLRC5, MROH9, FLG, UBE2J1, IL2RB, CLK2, C1QA, APOE, HLA-DRA, RSU1, DPYD, SLC13A3, UNG, SLC37A2, P2RY10, IRF1, ANKLE1, ST8SIA4, GPNMB, XPNPEP2, ISG20L2, NRTN, DRC5, CPM, TUBA3E, TNFRSF13B, ADGRA3, RASGRP4, NEDD9, MTHFS, SYCP2L, NPL, DENND3, TRPM2, OR4C6, COX7C, ELL2, NUGGC, CD74, DENND1C, GZMA, RASGRP1, GCK, THAP9, PLA2G4C, CLEC7A, IGL, SELL, TNFAIP8, VSIR, GBP7, LAG3, EIF4EBP3, TRIM34, ZNF777, ZHX1, BTLA, CNPY2, ETS1, SERPINA4, MS4A1, PARP15, IL33, GNLY, LANCL2, SAMSN1, SAMD9L, LILRA4, PDE4B, RIMS1, SLAMF1, OR8G1, ZNF726, TMEM145, NOL9, SLCO2B1, LRRD1, CMKLR1, SIM2, NIF3L1, GLP1R, ITGAE, PAX5, CCDC141, IKZF1, APLP1, DEPP1, LAT2, CXCR3, C1QL1, KLRC4, FMO2, FBXL2, BTBD3, TM9SF4, ENTPD1, TMEM131L, CD69, TENT5C, ZSWIM4, CCL23, A2M, IFNG, PEX11B, RENBP, GPSM3, SPIC, INPP5D, FLT3LG, RFXANK, GPR55, OTULINL, RFTN1, B2M, IRF8, TIFAB, IL21, IDO1, SH2D1A, SEPTIN1, HLA-A, NLRC3, ITGAX, CCR5, UGT1A9, METTL23, EFR3A, CLIC2, MS4A4E, BIN2, TFEC, TMEM200C, ARHGAP30, SPAST, GRIN2B, GAGE12G, EDN3, PRCC, CCDC152, EFR3B, CA1, CXCL13, HCST, SPN, SIGLEC8, CCRL2, PLCB2, SPOCK1, CD247, LCP2, CD86, CSF3R, THEMIS, GRM5, SNAI3, SLC10A6, GPR171, CD80, ZNF366, CD1B, TMEM273, MLKL, SDK2, GLIPR2, TYMP, MACF1, SPRY2, LILRB1, ALOX5AP, GATAD2B, BLNK, PCED1A, HLA-DPB1, UBD, TTN, AMPD1, KIF19, HLA-DMA, LILRB2, ITGA4, PI4KA, FYB1, TMEM169, UGT1A4, FXR1, RNF157, CCL3, LILRB3, TASL, TBX5, GYPB, ZNF317, UBASH3A, CNTN6, CEACAM21, ZAP70, RNF175, FOXN3, PARP12, CD70, ASB14, JCHAIN, PANK2, NSMF, HLA-DRB4, VENTX, GATA3, GPR35, TG, CC2D2B, APOC2, XRN2, GDF1, FOXP3, C20orf96, WDFY4, MSANTD3-TMEFF1, DOK2, LTA, APOC1, TKTL1, ITGAD, COL9A2, ERP44, CST7, TIPE2, ZNF439, AOC3, OR10D3, TRIM43, CD37, MRTFA, ZNF730, CCL22, ASAH2, DBP, ST20-MTHFS, APOBR, RIPPLY3, LGR6, SH2D3C, SETD6, HLA-DPA1, GPR75, MSH2, LRRC4, LOC102723407, ITK, ABI3, GRIK3, POU2AF1, ARHGAP17, CD84, TMEM38A, IL12B, SAA1, MSR1, SIGLEC9, FOXP4, SLC9A9, KYNU, TBK1, FGL2, FDCSP, SLX4IP, CTSW, ITGB2, TAS1R1, SMOX, CCDC80, PLD4, TRIM22, BLVRB, ZNF860, DERL3, DGKA, QPCT, ITGAM, FCN1, LAIR2, CD7, HNRNPA1L3, BTK, AIF1L, SLAMF6, TP53INP1, DHX58, MNDA, TLR10, STYX, RNASEH2A, TIMM44, EFNB3, TMOD3, FBXO2, SLC46A3, NACA2, FGR, SMARCA4, TAP1, ATN1, CD177, SLITRK4, CXCL6, GUCD1, ZNF512, FAM90A26, ZNF627, TMEM236, GPRIN3, ZNF683, HLA-DRB3, KRT1, ASXL1, AGAP2, PTPN7, KLRC1, C3orf22, NCF1, NCKAP1L, COQ10B, ITGAL, ZNF670, FLT3, CALHM6, IL12RB1, CSF2RB, CD4, GGT1, ZNF124, DYNLT5, CYTH1, HCN4, GIMAP1-GIMAP5, SHISA2, TMEM244, LY6H, GINS1, ECT2L, IL18RAP, FAM161A, TEX101, HCK, CD40LG, UBE2L6, SIGLEC5, CERS1, RRAGC, CYP4A11, RASGRP2, FMO3, UNC13A, SIRPG, NKAIN1, PLEKHG7, CLNK, XCR1, MEP1A, LCP1, APOL3, TMEM178A, HLA-DOB, NRAP, IL4I1, ZNF391, NCF2, RRP1B, HTRA4, PLEKHA1, ARHGAP15, DAPP1, IL18, IL27RA, FCRL4, CSF1R, KCNA3, CCDC88B, CD320, FXYD7, COL11A2, MOB3A, DLK2, FGD3, SYT16, APOL6, GBP1, STK36, ETV7, AIF1, UNC79, POLR3F, ZIC1, FGD2, CYTH4, DPP8, TPSAB1, PECAM1, CCL5, CAMK4, C2orf72, IFFO1, TYROBP, SLC7A7, EOMES, WAS, FOXG1, HLA-DRB1, MMP25, P2RY14, SYT13, UPF3A, CXCR6, CATSPERB, PAG1, IRF4, LAX1, RBM8A, CYSLTR1, CTNNBL1, SLC19A3, KLRB1, ADPRH, CD244, TLR7, CD79A, FCMR, CD3E, SLC12A3, DOK3, P2RY8, FKBP10, PODXL2, HK3, DISP3, UGT1A10, MZB1, SLIT1, POC1B-GALNT4, CSAG1, SCN5A, LYSMD2, COL19A1, APBB1IP, SLC4A10, PPP1R12A, LRPPRC, ICAM3, WARS1, ARHGAP9, HLA-DQA1, FBN2, MLLT11, ABCB1, CTSS, PSMB10, ABCD2, ACP5, IDH3B, TMEM156, SIGLEC14, AGBL5, CCL19, TIGIT, PLAAT4, POU2F2, ST8SIA2, PIK3AP1, SIRPB1, SLA2, PATL2, RASAL3, SELENOT, SLAMF7, IGLL1, PIGR, C3AR1, SECTM1, APOBEC4, VPS13C, LRRC74B, JAK2, GZMM, KALRN, CCDC169, GAGE13, EVI2B, OR11H1, CXCR5, ANXA10, ZNF106, SLITRK2, REEP2, SELENOV, IL21R, VEGFD, DCTN2, NBPF3, ST8SIA1, RGS1, DDX60L, CLEC12A, APOL1, ENTREP3, ZNF98, GM2A, ACTRT3, HERPUD1, DCANP1, LHX1, ADRB2, ADAMDEC1, AOAH, C10orf53, PRDM1, LRRC25, CD53, TRMT6, ZSCAN2, ZNF91, BRSK1, KDM4C, DCUN1D2, SMIM2, OR11H2, IGLON5, IRF2, CYTIP, ETV3, TRANK1, AKNA, B3GAT1, OSTC, HLA-B, ZNF253, UQCC1, CCDC169-SOHLH2, BEX1, THSD8, SUPV3L1, C4orf33, BANK1, AK3, TBC1D14, AIM2, EIF6, CACNA2D2, EFNA3, KIF26A, BMP7, SLCO1B3

Column: 41467_2024_46873_MOESM6_ESM.xlsx-Fig_2A-Unnamed_0
Genes (87): LILRB1, TBX21, CCR2, CXCL16, CD28, CD3E, CD80, PRF1, NPR1, PTGER4, HAVCR2, TNF, BLK, AKT3, IL2RA, HLA-DOB, CD40, PVR, CD68, CD244, CD19, LTA, KLRB1, GNLY, IL10, NCR1, CD38, CTLA4, GATA3, IL15, IFNG, PTPRC, IL15RA, CCL5, CD69, CR2, FOXJ1, TGFB1, STAT6, STAT4, SMAD7, ULBP2, CXCR3, CD86, PPFIBP2, KLRC1, IL12A, SMAD2, KLRD1, NOS2, TNFRSF18, CXCR6, CD8A, LAG3, MS4A1, FOXP3, CCL22, CCR5, CXCL10, PDCD1, NECTIN2, CD209, GZMB, GZMA, KLRF1, TNFRSF17, FASLG, IL2, PLA2G6, LAMP3, IL18, TNFSF10, IL21R, TIGIT, CD40LG, XCL2, IFI35, CD4, FAS, CCL13, ICOS, IDO1, CD226, IL6, EOMES, CCR4, KLRK1

Column: 41467_2024_46873_MOESM6_ESM.xlsx-Fig_2E-patients
Genes (5): LAMP3, CD8A, FOXP3, CTLA4, LAG3

Column: 41467_2024_46873_MOESM6_ESM.xlsx-Fig_4E-Gene; 41467_2024_46873_MOESM6_ESM.xlsx-Fig_4F-Gene
Genes (39): FCRL4, BCL2A1, TXNIP, SELL, GPR183, EZR, EGR1, FRZB, TNFRSF13B, DERL3, JSRP1, TNFRSF17, FGFR1, MZB1, BTNL9, AICDA, PARVB, CCND2, JCHAIN, BCL6, VIM, BANK1, BHLHE40, PRDM1, HOPX, SLAMF7, SSR4, CD69, PSME2, SERPINA9, CD38, FCMR, CCR1, PRPSAP2, EBI3, CD44, ISG20, ITGAX, CD27

Column: 41467_2024_46873_MOESM6_ESM.xlsx-Suppl_Fig_6B-Gene
Genes (32): DNMT1, LEF1, IL7R, PRF1, CD28, FASLG, CXCL13, CXCR5, FGFBP2, GZMB, PDCD1, IFNG, HAVCR2, HLA-DQA1, GZMH, CDK1, CD74, CXCR6, LAG3, HLA-DRB1, GZMK, CCR7, HSPA1B, MCM7, STMN1, CD27, MYO7A, LAYN, GNLY, SELL, CTLA4, TIGIT
